Paper: PMC7448461
Gene lists read by software from the paper's tables and supplementary files (Rummagene). Names were converted to human gene symbols, whatever the organism studied; row order is not kept.

Column: or-44-04-1425.nxml--Unnamed_1
Caption: or increased ASTN1 levels (P=0.002) exhibited improved survival rates (Fig. 9B). As shown in **Table II**  Correlation analysis between ASTN1 and immune cell markers in TIMERGene markersCD8ACD8BCD3DCD3ECD2CD19CD79ACD86CD115 (CSF1R)CCL2CD68IL10INOS (NOS2)IRF5COX2 (PTGS2)CD163VSIG4MS4A4ACD66b (CEACAM8)CD11b (ITGAM)CCR7KIR2DL1KIR2DL3KIR2DL4KIR3DL1KIR3DL2KIR3DL3KIR2DS4HLA-DPB1HLA-DQB1HLA-DRAHLA-DPA1BDCA-1 (CD1C)BDCA-4 (NRP1)CD11c (ITGAX)T-bet (TBX21)STAT4STAT1IFN-γ (IFNG)TNF-α (TNF)GATA3STAT6STAT5AIL13BCL6IL21STAT3IL17AFOXP3CCR8STAT5BTGFβ (TGFB1)PD-1 (PDCD1)CTLA4LAG3TIM-3 (HAVCR2)GZMB
Genes (43): BCL6 CCL2 CCR7 CCR8 CD163 CD19 CD2 CD3D CD3E CD68 CD79A CD86 CD8A CD8B CTLA4 FOXP3 GATA3 GZMB HLA-DPA1 HLA-DPB1 HLA-DQB1 HLA-DRA IL10 IL13 IL17A IL21 IRF5 KIR2DL1 KIR2DL3 KIR2DL4 KIR2DS4 KIR3DL1 KIR3DL2 KIR3DL3 LAG3 MS4A4A STAT1 STAT3 STAT4 STAT5A STAT5B STAT6 VSIG4
